Paper: PMC8486079
Source: Rummagene, which extracts columns of genes from supplementary tables. Genes are given as human symbols even where the study used another organism, and not in the table's order.

Column: pone.0257072.s002.xlsx-DEseq2_DE_Genes-GeneID
Caption: limma, edgeR, and Superdelta2 pipelines revealed 99, 74, and 182 differentially expressed genes, respectively (**S2 Table**)  Differentially expressed genes in AS and CA liver cancer patients.Results from all methods (DESeq2, edgeR, limma, and Superdelta2) are displayed.(XLSX)  Click here for additional data file
Genes (509): A4GNT, ABCB5, ABCC11, ABCC12, ACKR3, ACSM1, ACSM6, ACTC1, ADAD2, ADAM23, ADAMTS15, ADCY1, ADCYAP1R1, ADGRG3, ADGRG7, ADH1B, ADIPOQ, AIRE, AKAIN1, AKAP12, ALAS2, ALDH3A1, ALKAL1, AMBN, ANGPT4, ANGPTL1, ANGPTL7, ANKFN1, ANKRD30B, ANKRD33, ANKRD34B, ANO3, AOC1, AP3B2, APOA4, AQP5, ARHGAP36, ARL14, ARMC3, ARPP21, ART3, ASB15, ASCL1, ASPNAT, ATP13A4, ATP2C2, ATP4A, AVPR1A, B3GALT1, BASP1, BCO2, BEX1, BFSP2, BICDL2, BMP10, BMP3, BPIFB4, C10orf90, C16orf89, C1QTNF12, C2CD4C, C9orf57, CA12, CA4, CACNA1B, CACNG1, CACNG4, CADPS, CALB1, CALML3, CALN1, CALY, CBLN4, CCBE1, CCDC13, CCDC178, CCDC196, CCK, CCL3L1, CCN4, CD164L2, CD19, CD300LG, CDCA7, CDCP1, CDH12, CDH17, CDH19, CDH7, CEACAM6, CELA3A, CERS1, CFAP92, CFHR4, CFTR, CHGA, CHIT1, CHODL, CHRM2, CHRNA4, CHST4, CHST8, CIDEA, CKMT2, CLDN6, CLEC17A, CLPS, CLPSL2, CLRN2, CLRN3, CLTRN, CLVS2, CMA1, CNDP1, CNTN3, CNTN4, CNTN6, COL11A2, COL22A1, COL25A1, COL2A1, COL9A3, CPA1, CPA2, CPA6, CPED1, CRISP3, CRLF1, CSF3, CT45A1, CT47A1, CTH, CTRC, CTSE, CTSG, CWH43, CXCL17, CXCR5, CYP1A1, CYP1A2, CYP2D6, CYP2D7, CYP2W1, CYP4B1, DACH2, DAPL1, DEFA4, DHRS2, DIPK1C, DLK1, DLX5, DLX6, DMBT1, DNAH9, DNER, DPYSL4, DQX1, DRC1, DRD1, DSCAM, DYDC1, ENPP6, EPHX3, EPS8L1, EREG, ERN2, ESR1, ESRP1, EXD1, EYA2, FA2H, FAM131C, FAM178B, FBLL1, FBXO40, FCN2, FCRL1, FEV, FEZF1, FGF19, FGF23, FHL5, FLNC, FMR1NB, FOXD1, FOXE1, FRMD3, FTHL17, FUT2, FXYD3, GABRA2, GABRR1, GALNT8, GALNT9, GATA1, GCK, GDF1, GDNF, GFRA3, GJB5, GLP2R, GLYATL2, GNAO1, GP2, GPM6A, GPR17, GPR50, GPRIN3, GREM2, GRIN1, GRIN2D, GRIN3B, GRM8, GRP, GSTA2, GSTM1, GTF2A1L, GUCA2A, GUCY2C, GYPA, GYPE, H2BC9, H3C8, HBD, HBE1, HCN1, HCRT, HEMGN, HHATL, HMGA2, HNRNPCL1, HNRNPCL2, HOXA6, HOXD1, HRH2, HS6ST3, HTR2A, IGLON5, IL11, IL17F, IL20RB, IL22RA2, IL33R, IL6, INS-IGF2, ITGA2B, KCNB1, KCND2, KCNE1, KCNE4, KCNJ16, KCNK13, KCNN2, KCNQ2, KEL, KIAA1210, KIR3DL2, KIRREL3, KISS1R, KLHL35, KLK11, KRT1, KRT20, KRT6C, KRT7, KRT83, KRT86, KRTAP5-2, LAIR2, LAMP5, LDOC1, LEP, LGALS14, LGI1, LHX3, LHX9, LILRA3, LKAAEAR1, LMO1, LPAR3, LRRC18, LRRC26, LRRC69, LRRC7, LRRC74A, LY6D, MACC1, MAFA, MAGEA4, MAGEA8, MAGEC3, MAGED4, MAGED4B, MAGEE2, MAP7D2, MARCO, MEIOB, MEP1B, MFAP3L, MFAP5, MMP12, MS4A1, MS4A10, MS4A8, MSLN, MT1B, MTUS2, MUC2, MUC5B, MUC6, MUSK, MUSTN1, MYEOV, MYL11, MYOC, NDNF, NDST3, NEFL, NELL1, NHERF4, NLGN1, NLRP2, NOVA1, NPB, NPPB, NPY1R, NR4A2, NUTM2G, NXF3, NXPH1, OAT, OGN, OLAH, OPN4, OR4N4, OR51B4, OR51B5, OR7C1, OVOL1, P2RX2, P2RX3, PADI1, PAGE1, PAGE5, PAK3, PAPPA2, PAX2, PCDHA1, PCDHB11, PCDHB7, PCDHB8, PCDHGA3, PCSK1, PDE10A, PDE1C, PEBP4, PEG3, PF4, PF4V1, PGA3, PGA5, PGR, PHEX, PHF21B, PITPNM3, PLD5, PLEKHG4B, PLEKHS1, PLXNA4, PNMA3, PNMA5, PNPLA5, POPDC3, POTEG, PPBP, PPM1K, PPP1R1B, PRDM13, PROK1, PSG4, PTF1A, PTPRQ, PVALB, PVALEF, PXDNL, PZP, RAB25, RARRES1, RBPJL, REG3G, RET, RETN, RETNLB, RHCG, RHOXF2B, RIPPLY2, RND2, RNF212, RORB, SAA1, SAA2, SCARA5, SCEL, SCG3, SCGB1A1, SCN7A, SEPTIN14, SERPINB4, SEZ6, SFTPB, SH3GL2, SIGLEC12, SIRPB2, SLAMF9, SLC12A1, SLC16A14, SLC25A48, SLC39A4, SLC3A1, SLC46A2, SLC4A1, SLC4A3, SLC5A10, SLC5A2, SLC5A5, SLC6A14, SLC6A20, SLC7A10, SLC9A3, SLCO1A2, SLITRK6, SMIM32, SOHLH1, SOX10, SP8, SPATA18, SPATA31C1, SPDEF, SPMIP9, SPTA1, SRD5A2, SRPX, SST, SSX3, ST8SIA3, ST8SIA6, STAB2, STAP1, STRA8, SYNDIG1, SYT5, SYT9, TAGLN3, TAT, TBX4, TCERG1L, TCL1A, TCN1, TERT, TFAP2C, TFF1, TKTL1, TLX2, TLX3, TMEM100, TMEM132C, TMEM163, TMEM252, TMEM273, TMEM278, TMPRSS13, TNFRSF13B, TNMD, TNNI3, TPSAB1, TPSG1, TRARG1, TREML4, TRH, TRHDE, TRIM60, TRIM63, TRIM9, TSPAN10, TULP1, TULP2, UGT1A10, UGT8, UNC5D, UPK1A, UPK1B, UPK2, UTS2, VCAN, VTCN1, VWA5B1, WDR87, WNT2, WNT8B, WNT9B, WT1, XAGE3, XKR3, XKR9, ZFR2, ZNF280A, ZNF296, ZNF679, ZPLD1

Column: pone.0257072.s002.xlsx-Limma_DE_Genes-GeneID
Genes (92): ACSM1, ACSM5, ADH1B, ADH4, AHNAK2, AKR1D1, AMN, ANXA10, ANXA13, APOA4, BBOX1, C6, CA5A, CBLN1, CFHR4, CLRN3, COL9A3, CPED1, CRP, CYP17A1, CYP2A6, CYP2B6, CYP2D6, CYP3A4, CYP4F2, CYP8B1, DDI2, DDX3Y, DHRS2, EIF1AY, EPCAM, EPPK1, ESR1, ETNPPL, F13B, FLNC, FNDC5, GBA3, GLYAT, GNAO1, GPC3, GPD1, GREM2, GSTA2, GSTT1, GYS2, IGF2BP1, ISX, KDM5D, LUM, MFAP3L, MFSD2A, MOGAT2, MSI1, MYRIP, NAT2, NEURL3, NR1I2, PCK1, PDE11A, PEG3, PLA2G2A, PLPP2, PPM1K, PROZ, RPS4Y1, SAA1, SAA2, SGCB, SLC28A1, SLC39A4, SLC44A5, SLC4A4, SLC6A13, SOAT2, SPATA18, SPATC1L, SRD5A2, TAT, THRSP, TMEM92, TSPAN10, TTC36, UGT1A3, UGT1A4, UGT2B28, UGT3A1, USP9Y, UTY, VSNL1, ZFY, ZIC1

Column: pone.0257072.s002.xlsx-Edger_DE_Genes-GeneID
Genes (73): ABCC11, ACKR3, ACSM1, ADCY1, ADGRG7, ADH1B, AFP, AKAP12, ARG2, AVIL, BASP1, BCO2, CA12, CCL19, CCL21, CD7, CDCP1, CFHR4, CHRNA4, CLRN3, CLTRN, COL9A3, COX7A1, CPED1, CTH, CYP1A1, CYP1A2, CYP1B1, CYP2D6, CYP2D7, DHRS2, ESR1, FCGR2B, FCN3, FLNC, GNAO1, GPRIN3, GREM2, GSTA2, GSTM1, HBB, KRT7, LDOC1, LIPE, LPL, LTO1, MAPK8IP2, MFAP3L, MT1A, MT1F, MT1G, MT1M, MUSTN1, MYH3, MYL9, NPY1R, OAT, PLAC9, PPM1K, RND2, S100A8, SLC11A1, SLC16A14, SLC39A4, SLC3A1, SPATA18, SRD5A2, TAT, TPSAB1, TPSB2, TSPAN10, UPP2, VCAN

Column: pone.0257072.s002.xlsx-Superdelta2_DE_Genes-GeneID
Genes (165): ACSM1, ADAMTS15, ADH1B, ADH4, AHNAK2, AKAIN1, AMN, ANKRD35, ANXA10, ANXA13, AOC1, APOA4, ASCL1, ASXL3, AVPR1A, B4GALNT2, BBOX1, BCO2, BEX1, C6, CACNA1H, CACNG4, CBLN1, CCDC144A, CCL3L1, CCN5, CDCA7, CERS1, CES5A, CFHR4, CHIT1, CIDEA, CIDEC, CLRN3, CNDP1, CNTN3, COL9A3, CPED1, CRP, CTSV, CYP17A1, CYP2A6, CYP2B6, CYP2D6, CYP8B1, DDI2, DDX3Y, DEFB132, DHRS2, DKK1, EDIL3, EFHD1, EIF1AY, EPCAM, ESR1, ETNPPL, F13B, FBLL1, FRMD3, FZD9, GBA3, GCK, GDF1, GNAO1, GNG4, GOLGA6B, GPC3, GPD1, GREM2, GRM8, GSTA2, GSTM5, GSTT1, GULP1, HMGN5, IGF2BP1, IL33R, IL6, INS-IGF2, ISX, KCNB1, KCND3, KDM5D, KIRREL1, LHX3, LHX9, LILRA3, LOC391322, LUM, MCTP2, MFAP3L, MFAP5, MFSD2A, MSI1, NAT2, NBPF9, NEURL3, NLRP11, NLRP6, PADI1, PALM2AKAP2, PAPPA2, PCDHB11, PCDHB7, PCDHGB2, PCK1, PCSK1N, PDE11A, PEG3, PLA2G2A, PLPP2, PNCK, PPM1K, PRAME, PTCHD4, PTPN20, PXDNL, RPS4Y1, RTL4, SAA1, SAA2, SEZ6, SGCB, SIGLEC12, SIGLEC14, SIRPB2, SLC15A1, SLC28A1, SLC39A4, SLC3A1, SLC44A5, SLC4A4, SLC7A10, SOAT2, SP8, SPATA18, SPATC1L, SRD5A2, SULT1B1, SYT9, TAT, TERT, THRSP, TMEM163, TMSB4Y, TNNI3, TNNT1, TPSAB1, TPSG1, TRHDE, TRIM50, TSPAN10, TTC36, UGT1A3, UGT2B28, UGT3A1, UPK3A, USP9Y, UTS2, UTY, VSNL1, XKR9, ZFY, ZIC1, ZIC4

Column: pone.0257072.s003.xlsx-SNP_result_ASvsCA_qv_py_sort_no-Gene_id
Caption: associated with IL6 expression with a frequency of 0.0239 in CA and 0.0179 AS (**S3 Table**)  Single nucleotide polymorphism analysis.SNPs identified in AS and CA liver cancer patients.(XLSX)  Click here for additional data file
Genes (28): ACSM1, ADH1B, ADIPOQ, CHIT1, CHODL, CYP1A1, DPYSL4, ESR1, FAM131C, GJB5, GSTM1, GTF2A1L, GYPE, HBD, HBE1, IL6, KRT1, LAMP5, MARCO, PXDNL, SAA2, SCN7A, SIRPB2, SLCO1A2, SLITRK6, TFF1, TNNI3, TSPAN10
